Gene lists read by software from the paper's tables and supplementary files (Rummagene). Names were converted to human gene symbols, whatever the organism studied; row order is not kept.

Genes (154): AQP8 CFI IL1RN DPEP1 CLDN1 MME GUCA2B TRPM6 COL8A1 TEX11 VSTM2A TSLIG3B SLC16A4 CHI3L1 IGF2BP3 NHERF4 UGT2B15 AMN SERPINA3 NAMPT CCN4 SLC4A4 ABCA8 TACSTD2 PKIB SERPINE1 PRAC1 COL4A1 MUC5AC OGN SPIB SLC30A10 CBX2 PTGS2 ADH1C CA1 DUOX2 CHAD INHBA SLC28A2 FAP PLP1 ITLN1 FKBP10 THBD LRRN2 SLC25A34 AKR1B10 ALDOB CDH3 ADAM12 IL24 FPR2 S100A8 PI3 CLCA4 MS4A12 MMP28 IGFBP5 THBS2 GUCA2A TMEM158 SLC51A CEMIP DUOXA2 COL12A1 CD55 EDN3 GCNT2 BRINP3 NXPE4 CCDC3 HSPB3 CWH43 GCG CHGA PTP4A3 CTHRC1 DEFA6 C2CD4A CXCL8 MMP3 LCN2 CHP2 SST ASAP1 EPHX4 LPL COL1A2 BEST4 ANGPT2 GREM2 ADH1B GREM1 SLC26A2 CXCL12 STC1 CXCL1 REG1A BMX SCD CCL20 SLC6A14 PYY UGT2B17 ANGPTL1 GAL PTGDR SPP1 MMP7 AQP9 PDPN TAFA5 ADAMTS9 GAS1 MMP1 PROK2 FOXQ1 DMBT1 MMP10 FAM3B HCAR3 OSM CPA6 CXCL2 PSAT1 NEUROD1 TRIB3 CA7 OLFM4 SLC26A3 CXCL5 ZG16 COL11A1 THRB SLC7A5 CD177 REG3A MT1M CDHR5 STC2 NR1H4 ABCG2 KCNJ8 CAPN13 TPH1 VSIG2 IL1B KRT23 REG1B CLDN8 TMEM72 CXCL3 C4BPB
Column: 12672_2025_1948_MOESM1_ESM.xlsx-GSE4183-Gene_Names

Genes (153): COL11A1 GAL CXCL3 CXCL2 LCN2 MUC5AC PI3 TPH1 THBD SCD CFI CPA6 CLDN8 IL1RN TRIB3 PROK2 SLC30A10 FAM3B CWH43 OLFM4 TMEM158 COL1A2 VSTM2A NAMPT CCN4 LRRN2 SST AKR1B10 TRPM6 PRAC1 KRT23 C2CD4A SLC4A4 ANGPT2 C4BPB INHBA IL1B MT1M GCNT2 CAPN13 BEST4 STC1 CTHRC1 REG1B GAS1 SLC51A SLC25A34 CHGA IL24 COL12A1 TSLIG3B ABCA8 PLP1 FKBP10 TACSTD2 DMBT1 NXPE4 LPL CD177 MMP10 IGF2BP3 DEFA6 GREM2 AQP8 SLC28A2 GUCA2B MMP3 GCG S100A8 PTGDR CXCL5 ADAMTS9 CD55 MMP28 FOXQ1 ABCG2 EDN3 SLC7A5 VSIG2 CHI3L1 OGN SLC6A14 CLDN1 SERPINE1 CHP2 REG1A CBX2 CXCL12 CHAD COL8A1 GUCA2A PKIB SLC16A4 ITLN1 UGT2B17 SPP1 DPEP1 DUOXA2 GREM1 CA7 FAP MMP1 MS4A12 PTGS2 HSPB3 IGFBP5 TMEM72 NHERF4 PTP4A3 NR1H4 ALDOB THBS2 CDH3 BRINP3 SLC26A2 NEUROD1 SLC26A3 THRB CCL20 MMP7 CDHR5 PYY TEX11 PSAT1 ASAP1 CA1 TAFA5 ANGPTL1 UGT2B15 PDPN OSM STC2 FPR2 SPIB ZG16 CLCA4 BMX KCNJ8 CXCL1 ADH1C COL4A1 ADH1B MME CCDC3 REG3A ADAM12 AQP9 DUOX2 HCAR3 SERPINA3 CEMIP EPHX4 AMN
Column: 12672_2025_1948_MOESM1_ESM.xlsx-GSE4183-Gene_Names_1

Genes (577): SLC60A1 MSX2 SCIN ECRG4 FFAR4 SLC17A4 SLC51A TOP2A PIGR PADI2 TMPRSS3 CEL ST6GALNAC6 CR2 RAB27B CXCL8 FYB2 AMN CXCL1 CPNE8 EFNA5 FHL1 IFT56 CAMTA1 GUCA2A B3GALT2 SPTLC3 RHEB CDHR5 FOXP2 CKB CLCA2 AMPD1 MXD1 LCN2 UGT2B28 UGDH SLC35D3 NR1H4 ALPI GCNT2 ADTRP PCP4 MAP3K20 SCUBE2 PTGER2 STC1 FCRLA PRKAA2 CD1D CLDN2 CXCL3 FAM3B GDPD5 CIBAR1 CYP3A4 HSD17B2 ADGRG7 UNC5C MS4A12 TRIM58 TMEM158 FABP4 CLCN4 CNKSR2 CHGA VSIG2 CACNB2 EYA2 CXCL13 SOX9 BMX GPER1 ITLN1 NRXN1 CHP2 HCAR3 DPYD PRKG2 MYC PTP4A3 TNS4 CPM RHBDL2 KLK10 UGT2A3 STC2 LDLRAD3 PAPSS2 STAP1 GPR15LG RBM47 C2CD4A PKIB FOSB MUC5B LY6E CHAD LGALS2 TRPM6 FCGBP SI CAPN13 SPIN3 ADGRV1 MMP7 SLCO1B3 TRIM36 HOXD1 SOX4 FSIP1 ANPEP FXYD5 NXPE4 SPDEF CA7 AGR3 CXCL11 SLC6A19 TMPRSS2 THRB RNF125 HDAC9 CDH3 COL9A3 GDF15 GSTA1 DISP2 SP5 STYK1 GREM2 FGF9 FAP KIF21B MAP7D2 NR5A2 SLC22A3 TMEM37 REG1A ITM2A NFE2L3 ADGRG1 CYSLTR1 TESC IL1R2 RNF24 CNTN3 ZG16 KIAA0513 ETNK1 SLC16A9 PPBP SLC6A20 RNF43 CADPS FRMD3 CYTL1 CMBL ZNF251 PDE9A SCARA5 SLC26A2 S100A8 ETV4 DPEP1 FAM111B SVOPL SLC27A5 MUC2 PPM1H MMP3 SLC29A1 PPID CEMIP LPL ASPA TNFRSF12A SPON1 IGFBP5 CA12 SLC38A4 GLIS3 CSE1L STK31 NWD2 SERPINE1 CLIC6 MESP2 LRRN2 SPINK5 SLITRK6 PTGDR CAPN9 CCL20 TACSTD2 PRSS33 PLA2G4A CXCL2 BMP3 HSPB3 GALNT6 TMT1A GPR143 ABCB11 CDC25B MFAP2 UBE2S CGREF1 OGN CEACAM1 DSG3 EPB41L4A SALL4 SLC44A4 CCL23 HGD SMKR1 GRHL1 ABCG2 TMEM61 MS4A8 SPPL2A ASCL2 CES2 IGF2BP3 GDPD3 CEBPB CCDC68 TPH1 KLF4 DSC2 SEMA6D SELENBP1 YME1L1 FGL2 C16orf54 AQP8 CHST5 IRAG2 SPINK2 NLGN4X AJUBA CTHRC1 SLC23A1 PROX1 FGFR2 KLF9 SLC4A4 PAG1 PCK1 PRAC1 CLDN23 BICD1 HOMER1 ACSL6 AKR1B10 TMEM72 KRT23 FOXA1 FJX1 DPP10 DGAT2 SIAE TRIM29 KCNMA1 SAMD9 CCN1 BRINP3 B3GNT7 PPP2R3A PRIMA1 LYPD8 PRKAR2B HELZ2 C1orf115 SLC9A2 XDH WIF1 ADGRL3 EDIL3 ESM1 CPA6 KCNV1 MEGF6 CST1 TM6SF2 PLEKHA8 GNL3L ELOVL5 PALD1 CDKN2B ADH1A ANKRD40CL CES3 TIMP1 BCHE EPOP HPGD B3GALT5 DHRS9 EPB41L3 SYNPO2 TTLL6 ABCB1 SST CXCL5 POU2AF1 RUNDC3B MT1H KRT20 IL6R EMP1 MACC1 BTNL8 ALKAL2 CDH19 IGH KIF16B CBX2 KRT80 MAMDC2 TSPAN1 SMPDL3A TMEM100 TPX2 SOSTDC1 ANO5 SLC26A3 WT1 NAP1L2 RGS13 LRP8 CD177 CDC25A CIZ1 FABP1 SEMA6A MS4A1 CA4 REG1B ARL14 IQGAP2 HRCT1 APCDD1 PMAIP1 COL12A1 B3GNT6 TGIF2 PPP1R36 MMP1 VSNL1 ABI3BP DENND2A FABP2 ATP2A3 NAALADL1 TSPAN7 ASAP3 PLCG2 SCNN1B GUCA2B SMIM31 SORCS1 GCNT3 ADAMDEC1 SIM2 FOXQ1 RSAD2 CLCA4 SCN9A CEACAM7 ANLN PLCL2 JCHAIN HTR4 AKAP5 MT1G ENPP6 CLDN8 TMEM171 COXFA4L3 TP53INP2 JADE3 ZNF536 MT1M CWH43 NPY1R GLS2 CA2 HPGDS CYP2C9 AHCYL2 LAMA1 SLC51B SCN7A DHRS11 LGR5 GPSM2 GHR TRIB3 AXIN2 APOBR SIGLEC1 HIGD1A MT2A CXCL12 CNNM2 PRKACB EREG ANXA9 CNTN4 PLCE1 EGF PPARGC1A MALL CTSE BEST2 LPAR1 ZBTB7C ANGPTL1 COL17A1 COL8A1 AXDND1 GAL MEP1B SCNN1G CBLN2 COL1A2 HAPLN1 CHI3L1 S100A11 BMAL2 ANGPT2 TSPAN5 ADH1B PDPN ARHGAP44 NAT2 P3H2 BEST4 EPHA4 GABRB2 EPHX4 HSPD1 TMEM220 GNG4 PYY MT1F SMIM14 RARRES1 INHBA DNAI4 SRPX2 TEX11 TNFRSF17 ATP11A TGFBI EFHC2 MT1X PHLDA1 FANCB SPIB ADH1C NEXMIF ST6GALNAC1 CLCA1 AREG SLC6A6 DPF3 ENC1 PLAC8 PDK4 SCD ENTPD5 FKBP10 TM4SF1 SEMA3E OSR1 LRRC8E CRACD NR3C2 EDN3 SLC30A10 ADAM12 BMP2 COL4A3 P2RY12 DOCK10 ITM2C UGT2B17 PSAT1 AOC1 DNAJC6 HHLA2 SLC28A2 LIFR BCAS1 ADH6 S100P HEPACAM2 AKR1C3 ABCA8 LRRC19 MMP28 PLP1 EPHB1 CYP2C18 HMGCS2 LDHD CA1 THBS2 MAOA HSF1 MT1E OTC PROM2 FMO5 MYOT ZNF391 INSL5 PTPRH DGKA HSD11B2 SLC25A34 GCG FABP6 PABPC1L NKD1 GBA3 RAD54B IER3 HILPDA ATP13A4 EGFL6 MUC4 CCL28 CCN4 CRIP1 FXYD1 AZGP1 P2RY1 SLCO4A1 ATP1A2 MOGAT2 SLC35D1 RPS6KA6 CLDN1 SLC7A5 MT1HL1 ISX NXPE1 REG3A PDE5A TMCC3 MMP11 NHERF4 HOXB13 MEP1A TRHDE BLACAT1 SSTR1 GPAT3 S100A2 PMEPA1 SCGB2A1 XKR4 AKAP19 VSTM2A HS6ST2 SH3TC2 COL11A1 CDKL1 KRT6B DMAC2L CDC14A NEBL C7
Column: 12672_2025_1948_MOESM1_ESM.xlsx-GSE9348-Gene_Names

Genes (690): NFIX SPIB CDKAL1 GREM1 GATA4 FSCN1 CHL1 CA2 MEGF6 DNAAF4 ARL9 LOC100288966 WFDC10B ADCK5 TNFRSF17 PSG1 SLC6A4 SHANK3 STAT5B AFF4 SERPINB4 FAM3B CLCA2 CFAP91 MACC1 SIGLEC11 CCDC85B COL12A1 LHX9 LCN2 SLC16A9 HCAR1 HLA-DQB1 CASZ1 HAVCR2 SST COL1A2 TSLIG3B WNT16 TFR2 ZDHHC2 TIMP1 SORCS1 CA4 HEXA GPM6B REEP6 CEMIP CAPS2 SLC5A12 NRXN1 LAMA1 CFHR3 COL4A3 FAM78B ZFR2 KCNK10 EPHX4 PROK2 ITPR1 BCL2L14 CRHBP CNKSR2 SLC8A1 MYOT TAB2 HMGCS2 BICD1 CST1 PTGDR PTGDR2 OR2H1 SOX14 DAB2IP DNAI4 APOL4 SOFU1 MAP4K2 CAVIN4 KLK10 MYOZ2 ETV4 DSG3 DEFB114 FRZB DKK4 BRINP3 ENHO TEX13A DUOXA2 GALNT6 ZNF674 PARVB DYNC2LI1 DOCK9 KRT6B LAMA5 ZNF117 TMEM72 CYB5R5 PLXNB2 CCDC150 PDLIM5 SLC6A19 SLC25A34 CDH12 ATP11A FRS2 MSLN ATP13A4 NNT CNTNAP4 PREX2 ADAMTS20 RAB12 SCNN1G SERPINB5 NCKAP5L DCDC2 CYP19A1 KIF9 PLP1 TBX2 ABCG2 ZFP64 SEMA3E NEXMIF SPATA45 PRKCB BMAL2 PLA1A NPY KCND2 TSGA10 MYO18B REG1A RABGEF1 NPAS3 TRDN ETNK1 MCF2 PPP4R3C MUC15 KRT23 IFNB1 NEUROD1 UNC5C CGREF1 NANOS1 CLN6 GABRG2 OR8D1 CXCL3 FCRLA LRRN2 STARD13 CEACAM7 UGT1A1 SLC16A4 HDAC9 SLC26A2 MMP7 TTC16 PLN GLS2 SCRG1 ADAM22 CLDN23 HLF MTSS1 SNX8 DEUP1 CDKN2B CFAP54 GJA5 ASCL2 TMEM59 CLCN4 TGDS GRIA3 MTCL1 ANKRD33 PTPRC DEFA6 ZNF506 ANGPT2 ABCA8 DIAPH1 MOB3A SERPINE1 PI3 ADAD1 GPX8 ATP11C HOXB13 IL20RA TAT DUSP21 TMEM67 TMEM87A AKR1B10 ANOS1 NEK5 EPYC CFL1 ASCL1 AQP8 FGFBP2 CYTL1 KIDINS220 IL1B F5 RBFOX3 TTC9 PHF20L1 ADGRG1 KRT80 HOXC6 DMBT1 MACF1 GAK THSD4 MMP11 GRIK2 BAALC MINAR1 TGFBR1 SCGN IKBIP ARPP21 A2ML1 KLRC4 S100A2 MKX MESP2 SORCS2 CCKAR CEL CD47 CXCL1 GAL SGCG FGF18 PRM1 SV2C CPA6 SCGB2A2 FYB2 M1AP MT1G SOX10 GUCA2A PAX8 SLC26A3 TCN1 ARMH4 ANKRD1 ZNF226 BEST4 BMX SIGLEC1 OSR1 MS4A12 TTLL5 CCDC85A GUCA2B RYBP ZNF81 OSM KRT222 ALDOB EDN3 CEP72 NLRP11 PRKD1 LRP8 TPCN2 AKAP14 RGS7 ADAMDEC1 NAALADL1 TNFSF15 C16orf89 CENPI ZDHHC11 SLC28A2 IQCH PDPN MORC1 VSTM2A APLN DIP2B PPP2R3B IL17F YME1L1 LYPD8 TAFA5 RORB DIPK2B CD226 GK2 TGFB2 SUN1 SLC11A1 FCRL2 ATR TECRL HSPA12B FANCB CRISP1 SCN7A ABHD1 GAD1 TBX18 BCLAF1 TAGAP CFI TBC1D22B NR2E3 IL33R OGN TUBB1 LGR5 GUCA1A MT1H PCYT1B CXCL5 CNTNAP3 PECAM1 MET MMP10 NPY1R COL28A1 TDP1 PKD2L2 TMEFF2 REG3A HFM1 NPPB GPRC5D CRHR1 SLC9A9 LYZ PCK1 SULT1C2 FNIP1 ATP6V0D2 EVA1A PLEKHG2 FAM219A MYCN SIK3 CHDH CDC14C UGT2A3 INSL5 SFT2D1 NXPE1 ERBB4 CEP41 DOCK8 BLACAT1 TRPM1 STC1 WASF1 OSR2 INSM1 PYY ABCA13 CCDC3 COL20A1 PKIB DNM3 ZNF740 ERAP2 INHBA HCAR3 FAM149B1 NAALAD2 ACAT1 PTN YPEL4 WDR72 SNRK TAFA1 GCG CRYBA2 SLC6A14 CXCL12 SPAG6 ARHGAP36 ADAM9 SIGLEC8 OR6A2 GPR180 CLCA1 XKR4 FAM111B INTS3 NXPE4 NKAIN4 PLCH1 NSFL1C COL11A1 SH3TC2 FBXW2 PPM1K SLC28A3 STK31 BLTP3B TRIM3 FAP AMPD1 FLT1 FAM153A PIK3CG ZNF215 CD70 TFDP3 ADAMTS9 CDH19 CILK1 FOXQ1 SLFN5 C4BPB RPS6KA5 HIVEP1 KRT78 CCDC38 ACKR4 ELP6 CLDN1 PDGFD VIP IGH FABP4 HBEGF PABPC1L IL1RN SRPX2 NKAIN2 CHRM3 TSPAN5 DNAH14 FJX1 TFPI DSC1 PUM2 SOX5 GPR22 LRRC8E CA1 BEST2 SLC4A4 CPB1 EFHB ASPA NWD2 STC2 AJUBA BLID MT1M SCNN1B SERP2 MTRF1L EPHA7 SPATA22 PIAS2 AGBL3 KRTAP3-3 TRHDE MMP1 IL1R2 LOXL4 RASAL2 SLC35D3 SLC51B TRPV3 PTP4A3 CDH6 KDELR3 COL4A1 MUC5AC H2AP LALBA GAS1 MAPK11 KLHL41 GP2 KIF6 INPP4A FBXO4 ZSWIM8 BPIFC LUZP2 MTRF1 CLDN8 CAPZA2 TPTE FGF10 SSX2B ESD CHAD DHX30 SPP1 DMBX1 IGFBP5 GBP6 DUSP26 BTNL9 ZNF446 COL8A1 CXCL8 CTHRC1 DUSP7 ERFE AQP9 FBLN2 SPTBN2 EMC10 TM6SF2 MT1F TFRC MMP3 SERPINB13 CDC25A SLC19A1 PPBP DSE DST RMDN2 AKAP10 HMGCLL1 TACSTD2 DBNDD1 OR51E1 GRIN2A CADM2 TEX15 FPR2 TCF24 MIPOL1 SCN8A TSPAN7 NLRP2 ZNF251 SP5 KLHDC7A RFX4 NAT2 SEC63 ENPP6 ABCG8 ZMIZ1 VSIG1 HSPB3 CLEC12B PLCZ1 THBD DPEP1 ADAM12 SPATA6L THBS2 RNF168 CHRNA10 PAFAH1B2 PLEKHA8 VPS13B S100A8 GNAL FABP6 CD177 GDF11 ART3 MCFD2 PGBD1 MCM10 DRP2 COG2 LOC100507221 RSPO2 CLPB KCNJ11 STRIP2 STATH RORA METAP1D TRPM6 RECQL5 UNC93A TAC1 RAB39B SEMA6D MT1E SLC7A2 MICAL2 NLGN1 FREM1 CDCP1 PHF2 SYCP1 SOS1 ANPEP CST6 ANKS6 FKBP10 SPINK2 CRISP3 CCDC102B HBZ CD44 SPINK4 KCTD4 ZG16 AKAP12 DOCK5 SYNE1 TPH1 IGF2BP3 LRRN1 AP4B1 CFAP95 SEC14L2 C2orf80 TTLL6 CNOT7 CECR2 TRIM29 GRHL1 MT1HL1 FABP2 SPAM1 CDH3 PTGER3 LEMD1 REG1B ZNF440 ESM1 ELAVL2 DNM1 PLA2G5 CCN4 PSMB7 CHI3L1 AKAP19 KCNQ5 SLC30A10 CYP4F11 KLHL14 RAB3GAP1 CHGA ST6GALNAC5 IL24 OR2L13 MTBP KRTAP9-3 ANGPTL1 MROH9 LGI4 GABRP HEPACAM2 RGS13 ERGIC3 ALPI BICD2 CR2 TRMT2B C20orf204 CFAP97 OR51I1 FOXP3 MUC6 CWH43 PSPH SMLR1 MROH1 TMEM158 FOXE1 CSMD1 CA7 DUOX2 MOCS1 FAM151A CCDC152 GLS PAX1 CLCA4 STX7 CYP4X1 MAP6
Column: 12672_2025_1948_MOESM1_ESM.xlsx-GSE10714-Gene_Names

Genes (648): DCN RGN F5 ECM2 CYP2A6 FBXO17 PRKDC ADAM22 CALML4 GLDC GPD1 APOC1 MBL2 PCLAF GYS2 RNF43 HEPH CA5A ANGPTL3 IGFBP3 TAGLN3 FETUB CFHR2 KLKB1 CLDN18 PPP1R1A SDC2 SRPX CCN1 LGALS3 RUBCNL CILP MECOM PERP HNRNPC TMEM47 ENO1 TGFBI CCT6A SIRPB1 STEAP1 CXCL12 MMP3 RPS21 RELN CFHR4 DSG2 PGK1 CDC20 C8A ITPR2 TFRC C3 SLC44A4 B3GNT2 DPYD C7 MT1G C1QBP DUOX2 HES1 QKI L1TD1 GNL3L DPYS THBS2 GPSM2 MAF EFHD1 KDM5D H2AZ1 C8G DYSF HSPA4 ANXA10 PFDN4 CXCL1 FYN LPA CASQ2 CREM HOXD11 ACP1 EPHB2 HGD IL6R ZFHX4 SPART TFF3 UTP14A FGF1 OR7A5 CSRP2 HTR3B CDK1 CKS2 IGF1 HABP2 HAO1 SOX4 RAB11FIP1 KCNJ1 A2M CYP4A11 CLEC1A PPP1R3C PDZK1 SLC4A4 DMD APIP SEC14L2 ANXA3 CUX2 FGB F9 LDHB PCDH9 LSM8 KIF5B SOX9 CCT2 MYC KARS1 SLC17A4 SNED1 SSBP1 CADM1 GAPDH MYH11 APOH WWTR1 MAT1A CSAD HMGB2 ATF5 HRG UGT2B17 COL18A1 SLC28A1 LECT2 CHRNA3 ADH1A EPCAM CLU S100A6 ITIH4 MAFB PPA1 APOA1 EFEMP1 NTRK2 ATP1B2 RACGAP1 GATM GUCY2C MT1H CDH6 NUP37 UBE2S PTBP3 MYH10 ITGA6 SMCP LBP GMDS CHD2 CFH ALDOB MAD2L1 KPNA2 HPX PLIN1 EPB41L2 CXCL3 CDC25B ETS2 RFPL3 CYP2C19 RAB25 AFM SLC7A1 SPP2 CP BHMT2 ECT2 ESR1 RDH16 UCHL3 PROC GLYAT CYP2A7 MAOB GNMT LSM5 APOB LYVE1 LGR5 PRSS23 LY9 GPX3 FXYD1 C1orf115 UGT2B4 RBP4 MCOLN3 GABRA5 ZBTB16 SULT2A1 SLC25A6 CDO1 MT1F SERPINA10 ATP2B2 BTNL8 G0S2 NRXN1 CDH17 SLC16A10 ADSL AOC3 MMP7 BAX FBLN5 NR1I3 ASGR2 APOF PRKG2 PLAGL1 LGALS3BP SLC25A24 DIO1 SOX5 FST SERPINA4 MS4A1 RRM2 CEACAM6 TDO2 GALNT6 HGFAC UGT2B15 SLC22A1 HSD11B1 UGT2B28 MTHFD2 CYP2C18 LIPC SUSD4 GREM2 GCKR CAPRIN1 CYP3A4 HHEX SH3YL1 ETNK2 OLFM4 ABCG5 CDHR5 HSD17B2 PLA2G5 AOX1 TMEM45A ZNF331 LYZ TTR PXDC1 FGL1 ACE2 IFI27 CD9 ALDH6A1 TMEM158 FBLN1 AKR1D1 CEMIP LSM7 NR0B2 HSP90AB1 HSPB6 ASPN SLC27A5 GGH SLC17A2 CD44 SLC3A1 ALDH5A1 FAT1 FGA SELL PCNA RIPOR2 MIF ZIC1 QPCT SETBP1 CFHR5 MFAP5 IQGAP2 PRC1 GPLD1 TKT PIEZO2 S100A8 SLC38A4 CYP4F3 ST3GAL6 CCL20 ABCA1 GCG SLC8A2 PROS1 RFC3 SMARCA1 C8B NFE2L3 SLC43A3 CEACAM5 CCNA2 S100A2 ENPP1 SERPIND1 PIPOX RHOBTB3 IGFBP2 SLC47A1 FRY IFIT1 DAO APCS ALB JAG1 PLAGL2 FMO5 GFAP CTBP2 TCEA2 ASNS SPON1 KDM8 CD177 SORBS2 PNPLA3 DPEP1 SLC2A2 ETNPPL RUNDC3B GALNT3 MST1 CTNNA3 LCN2 HPR SYNE1 CPB2 TGM5 SLC30A10 VCAM1 ARG1 STAT4 TES DLGAP5 PCK1 FN1 SERPINA5 CBX3 ATP10B MCM6 ECHDC3 PLSCR4 GSTA1 ADGRL2 CPS1 CCT7 SERPINF2 PLBD1 C9 HAMP CBS ZEB1 GBA3 AKR1C1 NEBL IMPDH2 IL1R1 AHSG BAAT FTCD KCNJ8 PAX2 SCN4A CYP7A1 CD55 PBK SFRP1 EZH2 FHL1 COLEC11 GZMK TPSAB1 ENPEP CPA3 GLS2 ACAT1 TAT PKM HBB CASP1 HLF S100A11 HOXD1 CDH2 CA1 LCAT CD24 RFTN1 DTL SLC16A2 SERPING1 FABP5 CD46 GAMT ZCCHC24 HPD APOA2 CYP4F2 RPL12 PLG AQP1 BUB1 KNG1 MT2A MBP PLCB4 S100P HPN RAN SLC12A2 ITIH2 AKAP6 HP SLC6A12 SERPINC1 DBF4 PEG3 RPIA KLF9 NDC80 CENPU ACTA2 ADRB2 LY75 JCHAIN MASP2 VAV3 CALD1 EIF1AX SLC26A3 SLCO1B1 S1PR1 DPT ITIH3 AMBP CIDEB STXBP5L EIF3M NOX1 C1R UPB1 AKAP12 G6PC1 CFTR MT1M TBC1D9 IL1RN PHLDA1 EHHADH PKLR BUB1B FAM124B MGP DMBT1 ABCA6 TIMP3 HDAC9 GHR TPX2 SPINK4 FMO4 TOP2A EPHX1 SLC7A5 EHF OTC DACH1 RND2 GPX2 INHBE MEF2C ORM1 FCN3 SPINK1 SLC22A7 TRAF5 CYP1A2 HSPD1 SERPINB1 TM4SF4 DIP2C APOC3 SERPINF1 ZWINT MAN1C1 NPM1 TFR2 DCXR SRPK1 PDZK1IP1 IL20RA FAM149A MYL9 PHB1 HMGA1 NTRK3 HPGD TF IER3 CYP1A1 GC ABCA8 CYP2C9 C5 CSE1L MMP12 SLC6A1 ACSM5 SYNM AKR1C4 CD3E ANGPTL8 ADAMTS1 MYB ABCG2 HAO2 CLDN3 KRT19 SERPINA7 GDF15 CCNB1 AGR2 BBOX1 NSG2 AGXT GRB14 SORBS1 KLF5 PON1 AGTR1 GLUD1 PLP2 NR3C1 PEG10 PRELP FGG CPN2 RPL29 MRTFA EIF2S2 STK26 ALDH8A1 RDX SAMD4A MMP1 C6 C1S IFITM1 PSMG1 LGALS4 PALMD WARS1 AQP9 TSPAN8 ACSL1 HAL APOE GALNT7 HYAL1 ABCB4 ASGR1 GPER1 VIL1 CALB1 SALL1 NQO1 RARRES2 KAT2B RBM3 NIBAN1 NR1H4 SERPINA3 MPDZ HIF3A MCM7 CTXND1 ACADL FERMT2 RNASET2 CASP6 IL1RAP F2 ELOVL2 CYP3A5 HSD17B6 TMSB10 SEMA3C ID1 ITIH1 KRT18 ADH1B CDK14 ABAT GPR88 FMO3 CYP2C8 ANPEP CCL16 SLC10A1 FERMT1 MTTP ENC1 IL16 PON3 ACACB TNS1 KMO GAS1 DNAJC15 TTK TMC5 LPIN2 TFPI ADH1C CYP2E1 CHST15 F13B BCHE BHMT SLC66A2 SLC35D1 SNRPB
Column: 12672_2025_1948_MOESM1_ESM.xlsx-GSE13471-Gene_Names

Genes (1668): BMAL2 WFDC10A EPHA10 WIF1 PCDH9 DYNLRB1 STK4 PPARGC1A LRP8 ANO7 KCNV1 PTGS1 C2CD4A DEUP1 FANK1 C2 RAB11FIP3 MYH3 C20orf204 C8orf48 TSGA10IP HLA-DOA MT1M FTHL17 TPM3 SLC4A4 PCNT INPP4B LPAR1 PSMG4 RBFOX2 TPSG1 IWS1 UMODL1 RAB12 RGS6 GRAMD1A TMEM108 TRPM8 SPATS2L PTPN22 LOC102724250 LYPD8 DNAAF11 ATP1A2 UBE2I FAM81A PLA2G2A YLPM1 FMN2 ATP2A3 PITX2 IRS2 RSU1 HOXD1 KCTD15 ZNF324B ST6GALNAC2 MAP3K13 SLC26A2 NDUFA10 SLC24A3 SEMA3D PRKAR2B EID3 VPS37D PDPN GDPD5 DOCK8 GABRB3 PIK3C2A NABP1 CCNJL NCAM1 TAF6L MMP28 HNRNPC FHL1 OLFM4 GPX8 OR8G1 PCMTD2 KCNK2 LAMA4 UGT2B15 MEIS1 TACR3 RCSD1 MRGPRX4 ADSS1 SCARA5 NEU1 FAM3D PPP6R3 ASAP3 INHBB MED26 SYT7 DEGS2 LRRFIP2 MT1E GCG YPEL2 DPP10 GALNT3 EFNA5 CCDC30 GBA3 GUCY1A1 MAS1 HOXA7 NPY1R ZNF568 TM4SF1 IL1R2 MUC6 EDIL3 AGFG2 RNF24 PYROXD1 TRAPPC10 IFITM1 AFG3L2 PARD6B GLIPR2 HCRTR2 TDP1 SSTR1 POU2F3 ABCA9 DSEL ARHGAP6 ELAVL3 ZNF678 TMEM144 EGFL6 GDF15 CPA6 MGAT5 GLYATL1 MS4A8 ARHGAP44 TSPAN5 ZNF583 HES5 TNPO1 IKZF2 RBM33 SEC61A2 ADRB1 MFAP2 C21orf58 FRZB SRRT PRKACB PAQR9 PMAIP1 HEPH FXYD5 CEBPD CXCL8 NANP NUDT12 TEX46 HHIP CCDC61 PACSIN3 PYHIN1 FOXK1 DNHD1 NOL4 ST8SIA2 PLXDC2 SYTL4 SDK2 NXPE1 OLFML3 MT1H PIK3CG LIMA1 GPR143 UBE2S FSCN1 BPIFC OXR1 LRRFIP1 IL32 MT1X ST3GAL1 NSD2 ACSM3 EPG5 ZKSCAN7 MTCL1 LPL TSGA10 ARMCX4 MOGAT2 MEIOC SAMD5 CEL ZNF300 BRD3OS KDSR RTP1 C16orf54 INTS6L LDB2 SUB1 MS4A12 QTGAL NEBL SPINK4 RRAGD CALD1 PCDH7 PTP4A3 KDM3A STAC3 ELOVL5 TMED10 POSTN CLDN2 DNAJC12 SLC16A14 SLCO4A1 CIDEB RHAG RNF213 SLC6A8 FSIP1 DOC2B WFDC1 NOD2 CNTN4 TMBIM4 SORBS2 ZEB1 BCL2L14 S100A10 TASOR2 DPF3 SLC9A2 SLC51B FNBP1 KLF7 RXFP2 P3H2 SNX5 LDLRAD3 CXCL11 LMAN1 NKX2-2 TSLIG3B COL4A5 H2BC14 RPS9 BRD10 NKD2 TOGARAM2 P2RY1 TTLL6 CHD9 LYPD1 ZC3H12C ZBTB7C ILRUN TCFL5 GPER1 BMP7 TNFRSF11A FBXO32 SIAE HGD FAM174B SYTL5 STK32B ST8SIA5 CPB1 RGS7 KLK3 NEUROD1 MMP12 PLCE1 CYS1 FOXRED2 NSG1 ADAM22 KCNAB1 SPON1 CTLA4 CAMKK2 ACE2 SIPA1L2 MTUS1 PIGL RHOQ PIPOX EAF2 NR3C2 ASCL2 ANXA6 CKMT2 AGR2 GAP43 ZCCHC24 AOC3 DDR2 RNF150 COL21A1 GOLM1 FKBP8 GTF2IRD2 CBX2 CAPN13 CYP11B1 NAP1L2 AREG CFTR GABRR3 TXNDC2 DIPK2B HERC5 REDIC1 EPSTI1 FCRLB AAMDC NALCN ZNF83 EPHA3 PEX5L LZTS1 GSN FRMD3 TRIM4 SPIB FILIP1L MED6 DEAF1 SCFD1 SLC60A1 FGFBP1 BNIP3 RARRES1 HPGD ZNF503 ARPP21 ARHGAP24 SPAG6 AGTR1 KCNT2 GPATCH2L ERGIC1 ADH1C MEX3A KIF21B MSX2 AFF4 ENTPD5 GLIPR1 MYOF KRT23 EPB41L3 ATP6V0A2 ZNF396 B3GALT1 TTN RNASE1 LRP4 SRCIN1 ABCA1 RARB CXCL5 PLPBP USP53 FBN2 RUNX1T1 TCEA3 SPINK2 PPP1R36 GRAMD2B DNAJC9 IFITM3 RUBCNL NXPE4 LMO4 ATR INSL5 SCG5 ANPEP VAV2 DPP6 FCGBP ATN1 GPR135 TCEANC2 LGSN CDKL5 SI LHX4 GUCA2A BLACAT1 PALLD CA7 LEF1 PRKAG2 SPIC TMEM132B RRAS2 L1TD1 ZYX RASA3 SEC24D METTL15 TBX3 CRYGC AQR NR6A1 MICAL2 EPO PKIA BTNL8 DPP4 PRKAA2 GNG2 P2RY12 ALPL QSOX1 RRP12 ST3GAL4 KCNQ5 CFAP299 ARG2 MTRF1L DENND2A SRSF4 TMOD2 CYP2B6 GALNT5 E2F5 H1-7 GADD45B CCBE1 USP33 KLK15 MFAP4 NEFL KREMEN1 C5orf63 ARSJ NLRP2 CEP85L NAALAD2 ETV4 PPP1R3E RIMS2 TAPT1 ROBO1 NHSL2 KCNMA1 MON2 GABRB2 NID1 RBPMS CLTC EREG CHGB ALG12 COL24A1 CLEC3A SPAG16 HOXA5 LARP1B KCNJ10 ACTG2 TRDN EPHA6 ARHGEF12 ACKR3 LEFTY1 TTBK1 SEZ6 NCOA3 MCHR1 PPP1R9A GREB1 MYH6 CYP1B1 CRTAP ELAPOR1 CHI3L1 BICD1 GFI1 OAS1 TTLL1 KIAA0319 RHEB SLC4A7 PGD SMPX C8orf34 GOLGA4 TFAP2B RIMKLB ARSB C1orf21 SAMD15 GP2 MYH1 CHML DGAT2 AREL1 PHLDA1 PPP2R3A PTPN2 COL12A1 SALL4 RBM24 PCDH10 ADGRG6 TRIM29 FOXL1 LTK MS4A7 LGR4 CRACR2A OR6B1 ZMYND12 PYY P2RX5 JPH2 PDK4 PLAAT3 PDK3 UGT2B28 PDGFRL TMEM106A HOXD10 ALB MUC1 CBLB PPID DCAF13 HTR4 ABHD13 PIF1 ACTA2 MSTN NUMA1 TNFRSF12A FKBP15 CNPY3 C1QTNF2 ADIPOQ CYSLTR1 RILPL1 SERPINB13 TMEM61 PCK1 GUCA1C B3GALT5 KLF9 ANK2 GALC ERN2 CACNA2D1 EVL EQTN SERPINE2 CFAP410 NDUFS4 RASAL2 PAX6 SSBP2 KCNC1 RASD1 TFG CHP2 TMEM170B ALDH1L1 FCRL5 C1orf162 GYPE GRIA3 FAM3B CD22 PCSK5 OR51E2 GOSR2 AP4E1 ROR1 KCNMB4 NEDD4L SCGB2A1 FGF12 KCTD12 IFI6 WWC3 GPR15LG GPRIN2 AGBL3 EVC2 FBF1 HECTD2 PNMA8A SLC22A3 SLC7A2 FRYL TMEM67 MLYCD ENOSF1 CCDC68 SH3RF2 PARVB TIMP1 SERPINA1 PRAP1 PCDH8 KLHL40 FREM2 SYCP3 SYTL3 COPB1 SLC6A2 MUCL1 PALD1 ACOT6 PPP1R12B SLFN13 FAT2 CGA ZDHHC8 SRGAP1 NTRK3 CLIC4 RPL39L SLC26A3 SACK1E TMED5 DBNDD1 FILIP1 CCDC141 RASSF6 PCDHGA8 TRIB3 ZNF551 ABCA8 MBTD1 CLCA1 SETBP1 SPRR1A M1AP REPS1 IL27RA KIF26A HMGCS2 WDR19 POLR1D CYP2C18 RPLP2 AP4S1 ANKRD2 CPLX3 INSM1 USP48 GSDMB FYRD1 MUC12 PARP11 SPMIP11 KLHL1 CPM OR51B4 ADGRF1 CCL28 RREB1 TNRC6A SLC7A7 DGKA ANXA9 ARMC2 GNRH1 LRTM3 SLCO1B3 RETNLB HSD17B2 CLMN NES NPAS3 BNC1 NAMPT EHF DPPA5 IRAG2 NR2F1 TNIP3 TMEM158 BCO2 GCNT4 SPATA18 FGFBP3 CEACAM7 ACADVL ADGRG4 RARRES2 PDE9A CNTN3 CATSPERB CLCA2 BRINP3 CHIC1 AP2A1 SCNN1G SLC22A31 RGL3 ITGB1 PLA2G4A VSIG2 AAK1 TMEM71 FFAR4 C21orf91 PLCL2 CTHRC1 TBC1D1 ADGRL3 PRAF2 CEP120 PPIL6 NR3C1 SMCHD1 ALKAL2 SLC7A10 ABCB1 ZG16 GPR50 BRME1 ELAVL2 DERL3 ADA TOX CNGA3 HS6ST2 SMARCC2 APOBR TGIF2 HYAL1 ZNF277 DNAH14 CTSE FOXA1 MGST1 DRICH1 ARL4C KCNJ3 CDH3 SAMD3 PML RTTN GRK3 C2orf92 GSTA4 FAT3 LRRC8B AFAP1L2 PRICKLE1 SCNN1B DLL1 CRYBA2 STC2 CPA3 HOXA1 SCRN1 TMEM220 UBR4 BCL2 DSCAM SLC6A4 CALN1 PPP3R2 PAPPA2 CHST5 OLFM1 SCN9A SPDEF MAP2K5 SLC2A12 KCNAB2 CHRNA3 PHLDA2 EYA2 SSPN LAMP3 FOXP1 SCGN MAGI1 SCD CES3 ACER3 CNOT6L BEST4 SMIM31 KCNN2 ATP6V1H IL6R ZNF536 DAAM2 SLC15A3 PLCG2 SPEM2 MS4A3 PPP4R3C OLR1 MIA2 REG1A MAMDC2 OAZ3 GRIK3 ZNF880 PLPP7 ZNF532 AGTPBP1 GPSM2 ADAMDEC1 DOCK5 ATAD2B SCIN WWOX COL14A1 RGS13 PCSK7 VEGFA PRDM4 GUCA2B TEX9 CMBL MME RFX6 LGR5 SLC6A20 CGREF1 PVALB ARK2C CMYA5 FABP7 OBSL1 NFYA PROCR IRX2 PROZ PLEKHS1 BMP2K ARID4B IL18RAP PNLIPRP3 WFDC9 EPDR1 DNAJC6 GNRHR VSNL1 EDN3 ZIM3 TMT1A MTG2 REG3A TECR SPINK5 MTHFD1 COL4A3 ZNF677 SLC41A2 AJUBA DAPK1 AK7 LTBP3 PTHLH SOX4 RNF43 TSPAN18 SYNC ARAP1 HOXB13 NOVA1 NBEAL1 KRTAP4-11 SCUBE2 FARSB SLC39A6 GPR174 TMEM171 NLRP1 TOP2A ETV1 ISG15 ARX RALGAPA1 PHLPP2 CNBD2 APCDD1 HOMER1 PTGS2 SIGLEC6 TGFBI RND2 DOCK10 MT1HL1 THRSP UNC13C CTSH ST6GALNAC6 ZNF440 PDXDC1 DDX43 ZNF626 DNAI4 MAP7D2 ATP11A ZFTA GJC2 BICD2 PPIL2 CEBPB ABI3BP TNNC1 MAMDC4 PXK CACNA1G HSF1 TTC6 ZNF425 VWA5A B3GALT2 B3GNT6 STXBP5L ZBTB20 PLSCR2 DCC COL1A2 MACF1 IFI44 TP53INP1 ACVRL1 AMN SMR3A MRGPRX3 POU5F2 VEZT PREX1 LDHD KCNE2 GNE RFX4 ARL14 ZDHHC2 AVPR1A POU4F3 NR5A2 KRT80 STAP1 GTF2H5 HOXD8 EGFR TMPRSS2 ATP8B1 SLC28A2 UGDH KLHL21 CCL23 C11orf58 TENM2 PSKH2 SLC7A5 KCNK10 CBX4 IQCE PRKCB GNAS FN1 ITM2A ATP8B3 ROBO3 SLC26A9 FMO5 MIPOL1 UPF3A MEF2C MYNN PLA2G12B GNG13 TET2 TAF15 CES4A HOXA13 GATM NDN MAP3K6 GLIS3 MLPH GALNTL6 KIAA0513 ZEB2 XPO5 PKIB SPTSSB C19orf47 ZFP36L1 CAVIN2 SLC18A1 MYO15B TPBG EFNA2 DAZL HIF3A NT5DC3 ASMT NEGR1 BMPR1B ERICH3 NFX1 CRYBG2 SERPINA10 ERBB4 DTHD1 ENO2 ALDH1A1 KLF12 NR5A1 NT5DC2 ZNF606 SRRM3 ERICH5 ITGA9 ARHGEF1 SH3GL2 KHDC1 IGFL2 RPL35A LGALS3 FRAS1 INHBA ASCL1 PMEPA1 EDNRB GPRC5B MT4 ZZEF1 HILPDA DNASE1L3 RBMS3 CPNE5 LARP6 IFITM2 B3GNT7 KLK11 PATL1 SPDL1 CDC14A CXCL9 CASS4 SLITRK6 ASTN2 ITPR2 HEPACAM2 APPBP2 ABCC3 SERPINB6 NDST3 DCAF8 NKAIN2 PCDH11X SLC26A7 NCAN KLHL20 MUC2 VWDE NFE2L3 UNC5C ST6GAL2 BAMBI CDKN2B DSC1 SUSD3 SPARC CLDN1 KRT20 CYP4X1 MAOA LAMA2 FAS VSTM2A EFHC2 VPS8 TDRP DENND6B PPP4R3A CD1D SLC9C2 CIZ1 OTUD7A TMPRSS3 SEC31B PDE8A RNF186 ADAM28 DPY19L2 ZSCAN18 CTU2 HOMER3 H2BW2 SLC35D3 VILL PPM1F PINLYP SERTAD4 HELZ2 PSCA EPHX4 CLMP ARID3A REG4 C6orf58 RAB27B CCDC110 SART1 RUNDC3B CEP126 GAPT CCDC40 PRMT2 COL20A1 TIMP3 STYK1 PEG10 ACAD10 KLHL29 MTTP ZBTB10 EVA1A PTGER2 NFIC CYP4Z1 PLIN5 DACH1 ALDOB UHMK1 PERP HSD11B2 RAB26 FAM149A GCNT2 AOPEP GK CDK12 EPHB1 PADI2 UACA GARNL3 KLHL28 POLB SOSTDC1 ARMC8 AXDND1 UGT2A3 MB TRPC3 CIBAR1 PARD6G SLC29A2 NUDT7 GTPBP2 CPNE8 PREX2 TNS4 ELOVL6 MYLK BMP2 SPPL3 NKD1 MMP7 CD86 RAE1 PTPRC SPINK6 BCAS1 HOXA10 HPGDS SPZ1 PPARGC1B IL1R1 ARF1 CAPN9 CD4 IRAK3 AQP1 THBS1 LRCH3 TRIM36 SLIT2 ACACB HSPA2 FAM43B TRPC6 CA1 TCP11L2 XDH CLDN8 PCDHB5 ZCCHC12 DMAC2L TNFRSF19 TENT5C PLLP SCG2 BEST2 IFI44L VEPH1 RHOU MACC1 CEMIP LRP1B UGP2 TNPO2 STXBP2 HPSE PTPRM EPHA4 ATP8A2 TSC22D4 CCL2 KIAA1586 PGLYRP2 UGGT2 COL4A6 OR2M4 CADM2 PITPNM3 PRIMA1 BCAS4 TAOK2 CSMD3 PLXNC1 ZNF229 CLIP4 TLE6 THRB DDX10 PHLDB3 SNCA C20orf96 AKAP5 R3HCC1L SCEL KLHL22 PDE2A KLRC3 SIM2 CAPN8 CAMTA1 SEC14L5 KCNG3 TESC CBFA2T3 HECTD1 RAB30 SLC25A42 OR51I1 OGFRL1 MYL10 SERPINB1 PRKD3 TIMM13 UST MT1G XPNPEP2 MLF1 SPIN3 RPL3L TMEM72 EPHA5 PTGIS PTPRJ MYC ACSL6 POU2AF1 RHOD GLDN JCHAIN PDE4DIP GPAT3 SCN8A TH SLIT1 ADCY2 MYOZ2 SLC16A9 FOXP2 TMEM150C ASPH ASAP1 H2BC1 SLC14A1 SRPX2 NTSR1 KBTBD12 AXIN2 CHGA FGFR2 SMAD4 GSPT2 CEPT1 LAMA1 SLC13A3 BST2 LMBR1 DENND5A RAB38 CWH43 NGB SALL1 SLAIN1 ZBP1 CLIC6 ZNF275 INPP5D UGT3A1 PHGDH TRIM58 RPAIN SYNE1 BMP3 TTLL5 FGF9 MEX3C MFSD6L PARVA RAD21L1 DST GCNT3 MUC5AC PLEKHH2 ATPSCKMT SLC13A2 CLEC11A TBX18 ZNF304 CLCA4 HSPD1 KIAA1549L ITM2C SEMA6A ST18 CD14 TRPA1 RCL1 HDGFL3 KIF5C SMCO1 GPR173 SLC22A23 FYB1 CES2 UNC93A FEV MCTP2 FCGR1A FGF18 DNAH6 CA8 ZSCAN30 AQP3 ANKUB1 DIRAS3 SPOCK1 MUC4 CDH16 GPR27 APOH RAB39B PHLDB2 PHYKPL SNTG1 RBM25 NAIP IRAK2 QTRT2 FTL MYCL AGR3 PRSS33 MT1F METTL21C NHLH2 NIPSNAP3B ADGRV1 REEP1 FSD1L TAS2R14 ZC3H14 CSRNP3 HOXA3 MST1 MAPK8IP3 SMKR1 TLR1 PRAC1 BMX CCL20 FABP1 ADH1B CDKL1 TFF3 BACE2 FER1L5 ASPA ZNF391 SBSPON DDIT4 NHERF4 GIMAP7 CDH26 TNFSF8 SCRG1 TSSK6 SDCCAG8 ADTRP BPNT1 TGM2 HYCC1 COXFA4L3 SLC16A7 TTC5 BHLHE41 ERCC8 IL4 MYOT CA12 CHRNA4 ASB10 MYH11 MYH14 AHNAK EXD3 FMN1 IFIT1 ABAT NCLN UGT2B17 CA2 EIF4ENIF1 GIPR ATP13A4 TCF12 HOXD13 FABP6 CFAP91 AZGP1 TGFBR1 HDAC5 ISL1 GRM1 FRMD8 CSTF1 CDH11 RAB3B PAPSS2 GRIA4 TPMT PIEZO2 PFDN4 ZBTB45 PTPRH UBE2H WNK4 NUP54 AKNAD1 C20orf202 PTH2R DENND1B PLEKHB1 ENPEP ENTREP1 AKAP19 VPS35L KIT IFT56 AKAP9 MYO7B MX1 H3C3 CFH TP53RK GNG4 ITLN1 ST6GALNAC1 RNF125 MT2A RNF182 XKR6 ADAMTS1 CFAP65 TG SCGB2A2 BMP4 REG1B EIF2AK2 SERPINB8 MUC5B COL9A3 RNF114 PTGDR DDX52 PRKCE FMNL3 SIDT1 CADPS ATF2 PSMB9 NLGN4X DHRS9 LGALS2 RAB27A TXK SPTLC3 TMEM35A UNC5B CNR1 SH2D6 PLAU CXCL10 POFUT2 EVI5L OR10D3 FLNA MXRA7 PIK3C3 TUSC3 ADAMTSL1 TMLHE DPEP1 ARHGEF7 FCRL2 ALPG USP46 ISG20L2 DISP2 KRTAP19-1 HLA-DRB4 FAM135A ZFP90 SLC1A7 PTPN18 DRC11 SYT17 EPB41L4A TEP1 ISX PDE4D PDE4A HID1 FHOD3 PPY DRD2 JADE3 PDE5A NEXMIF CDKAL1 PRSS23 PAK3 ACOT11 TAF11 GNAI1 NLGN1 GPR6 HKDC1 SIRPB1 WFDC2 TMEM232 EPOP CREB3L1 XIRP2 PITX1 KLF4 PIAS2 TPH1 INF2 COMMD10 HYAL4 SSUH2 FGG RBMS1 CACNB2 GNB1L KLK12 TC2N CCNE1 DSE CTSV MYO1A PDGFRA NUDT6 TAS2R50 OR2C3 LY6E PROX1 GCC2 RARA JUN SLC6A6 CADM3 ADAMTS20 WT1 SMIM14 SP2 AKR1B10 OTUD7B AHNAK2 HAPLN1 SLC29A1 FOXQ1 CBR4 GSTA1 CBLN2 ZIC4 EGF SESN1 PNLIPRP2 PROM2 ADH1A TEX11 RHBDL2 GREM2 KIAA1755 PHF7 CACNA1C FIGN HOXD4 SYNPO2 CRIP1 MDFIC SST MAP2K6 GLRB SLC30A4 HMGA2 DOP1B LPP CARD6 MAP3K20 CEP57L1 DBH PSAT1 FDFT1 ZNF207 CNNM2 TMEM238L FBXO43 TRPM6 IFNA7 PLAC8 TLCD2 DQX1 ANO5 ATG16L2 SCN7A KIZ RGS2 TSPAN1 KSR2
Column: 12672_2025_1948_MOESM1_ESM.xlsx-GSE15960-Gene_Names

Paper: PMC11847767 (part 1 of 2)
